Paper: PMC12245020
Source: Rummagene, which extracts columns of genes from supplementary tables. Genes are given as human symbols even where the study used another organism, and not in the table's order.

Column: ADVS-12-2502708-s001.docx-0-Primer
Genes (10): LILRB1, USF2, PLEKHM1, LILRB3, LILRB2, F2, F3, CD300C, LTF, LILRA3
